Gene lists read by software from the paper's tables and supplementary files (Rummagene). Names were converted to human gene symbols, whatever the organism studied; row order is not kept.

Genes (6): C5, C2, C6, C7, C3, C4A
Column: mmc3.xlsx-Table_S2_1-Epi_Number; mmc3.xlsx-Table_S2_2-cluster

Genes (91): ATP5F1C, HSPH1, HSPA1A, MIF, SEM1, TMSB10, EEF1G, PLEC, ATF3, HNRNPL, HLA-A, RAB5IF, FOS, CRIP1, BAG3, MICOS13, S100A10, ATP5PF, JUN, UBE2V1, GDF15, FOXQ1, IER5L, SELENOH, ZFP36, HSPA6, HSP90AA1, YWHAZ, UBC, LMNA, ITGA6, HSPB1, PABPN1, JUND, PMEPA1, SQSTM1, ZFP36L1, KLF5, ATP5IF1, ATP5MC3, HEBP2, CEACAM5, HNRNPU, FOSB, ATP5F1E, NOP53, PRSS2, RAB11FIP1, BRD2, SOX4, NME2, ATP6V0C, SOX9, RTRAF, ZKSCAN1, JUNB, DSP, KRTCAP2, DNAJB1, CIAO2B, BRI3, TRAPPC5, MICOS10, PHLDA1, CAMK2N1, HSPA1B, MLEC, RNASEK, HSPA5, AFDN, IER2, RBIS, GABARAP, EGR1, CLDN4, CTSZ, TLE5, TRIR, PPDPF, LAMC2, RACK1, ELOB, SLC38A2, IFITM1, PPP1R14B, ATP5F1B, TMEM238, ZBTB7A, GNAS, TESC, ATP5MC2
Column: mmc3.xlsx-Table_S5_1-Scissor_Genelist

Genes (103): SULT1B1, ATP6V1C2, ENO3, HEYL, CCNB3, NUP62, PLCH2, TIMP1, RNF208, MMP1, JDP2, ELL3, PGM5, HMGN2, STMN1, BIRC5, FDFT1, GUCA2A, VSIG4, SUCLG2, FABP4, SMC1B, PPARGC1A, CXCL10, LAMP5, CXCL13, CALB2, HSPA1B, ACOX1, MAPK12, SHH, DIPK1A, HDLBP, ISY1, ERFE, BRD9, HOXC6, FYN, CPT2, CD36, PTGIS, HOXC11, C11orf96, ITLN1, PAQR6, HOXD9, PABPC1L, AKR1C3, ELOVL6, SPINK1, ACBD4, SLCO1A2, RTN2, ACSL6, GABRD, NOS2, IL7, FBXL5, LGALS4, TIPE3, CDKN2A, NEK4, HAX1, SFRP2, HS2ST1, ALOX12, KPNA2, MC1R, MFNG, GNPDA1, TPM1, TRPM5, AKR1C1, CXCR4, LRP2, CDK1, UCHL1, CHST13, ISYNA1, RBCK1, CCL24, HSPA1A, NRG3, KTI12, STOX1, SLC4A4, CRYAB, RPUSD2, TNNT1, SRD5A3, IGFBP3, EGFL7, GPD1, ELOVL3, CDC25C, MAPKAPK3, POLG, SQSTM1, CAPS, CYP19A1, OSBPL3, EEF1A2, CYP2W1
Column: mmc3.xlsx-Table_S5_2-symbol

Genes (9): SEM1, ZFP36L1, ZG16, RACK1, HSPB1, NME2, FCGBP, HEBP2, EEF1G
Column: mmc3.xlsx-Table_S7-Gene

Paper: PMC13590056
